Source: Rummagene, which extracts columns of genes from supplementary tables. Genes are given as human symbols even where the study used another organism, and not in the table's order.

Genes (75): ABO, ANKRD36C, ANKS1A, APOL4, ASPM, ATG4C, ATP2C2, CA7, CACNA1H, CCBE1, CCDC125, CDC42BPA, CEACAM4, CEBPZ, CEMIP2, CENPC, CERS5, CIMAP1A, CIMIP2C, COPG2, CPSF1, CREB3L2, CREB5, CYP2D7, DEFB4B, DMXL1, DNAH11, DOCK8, DPY19L3, EDEM3, F13B, GIP, GRPEL1, HELQ, HNRNPCL1, KGD4, KIF20B, KIF3A, KRTAP4-5, LIFR, LRCH3, MANBA, MFSD6, MPP7, MRPS18C, MSH2, MTMR3, MUC3A, MUC6, MYBBP1A, NAE1, NFYC, NKX1-1, PDE4DIP, PIEZO1, PLA2G4C, PLOD2, PTPA, SARM1, SLC35D1, SLC7A7, SNAP91, SNF8, SNTG1, SNTN, SYNE1, SYNE2, TARS2, TAS2R43, TRAF1, UBR3, UGGT2, UVSSA, WDPCP, WWC1
Column: Table2.XLSX-Sheet1-Unnamed_7
Caption: Click here for additional data file

Genes (98): ABO, ACP6, ACTR3C, ADAMTS7, ANKRD36, ANKRD36C, ANKS1A, APOL4, ATG4C, ATP2C2, CACNA1H, CAMK2B, CCBE1, CCDC125, CDC14C, CDC42BPA, CEACAM4, CEBPZ, CEMIP2, CENPC, CERS5, CIMIP2C, CNN2, COPG2, COX18, CPSF1, CREB3L2, CREB5, CYP11B1, CYP2D7, DEFB4B, DMXL1, DNAH11, DOCK8, DPY19L3, EDEM3, ESRRA, F13B, FBXW10B, FCGBP, FLG, GRPEL1, GZMH, HELQ, HERC2, HNRNPCL1, KGD4, KIF20B, KIF3A, KLRC2, KMT2C, LIFR, LRCH3, LUZP2, MANBA, METTL2A, METTL2B, MFSD6, MPP7, MRPS21, MSH2, MTMR3, MUC16, MUC20, MUC3A, MUC4, MUC6, MYBBP1A, NAE1, NFYC, PABPC1, PABPC3, PARP4, PDE4DIP, PIEZO1, PLA2G4C, PLOD2, PRIM2, PTPA, RPA1, SARM1, SLC35D1, SLC7A7, SNAP91, SNF8, SNTG1, SNTN, SYNE1, SYNE2, TAS2R43, TBC1D26, TBC1D28, TRAF1, UBR3, UGGT2, UVSSA, WDPCP, WWC1
Column: Table1.XLSX-Sheet1-Unnamed_7
Caption: Click here for additional data file

Paper: PMC9773552
